Paper: PMC5405235
Gene lists read by software from the paper's tables and supplementary files (Rummagene). Names were converted to human gene symbols, whatever the organism studied; row order is not kept.

Column: awx045.nxml--Gene
Caption: sequencing identified pathogenic or likely pathogenic variants in known leukodystrophy/leukoencephalopathy genes in 26 cases (**Table 1**)  Pathogenic and likely pathogenic variants detected in known leukodystrophy and leukoencephalopathy genesNOTCH3CTSAEIF2B4EIF2B5PLP1TUBB4ADARS2CSF1RTREM2RNF216
Genes (10): CSF1R RNF216 PLP1 EIF2B4 EIF2B5 CTSA TUBB4A DARS2 TREM2 NOTCH3
